Gene lists read by software from the paper's tables and supplementary files (Rummagene). Names were converted to human gene symbols, whatever the organism studied; row order is not kept.

Genes (20): PPP1R16A, HAO2, SLC39A4, NIT2, SLC13A1, ACSM2A, AGT, ETFB, FABP1, TUBB4B, ALDH1A1, GPX3, SLC51B, APOE, APOA1, SLC34A1, TPD52L1, S100A1, PSAT1, RGN
Column: 42003_2024_Article_7069.nxml-Table_1-Gene

Genes (409): DBI, TMEM256, ALDOC, GFER, ACAT1, PPA1, GRHPR, ABCC3, FTL, SEMA3D, SLC25A1, ALKBH7, TPD52L1, S100A10, SAT1, B2M, ATP6V1F, CDIP1, AKR7A2, CA12, AKR1A1, TRAP1, TUFM, ETFB, HSPB1, VDAC2, FTCD, SLC25A5, COX5A, JUNB, MRPL11, MAPRE2, PPP1R14B, GAPDH, LSM4, GALNT11, MT-ND1, AGT, FHOD3, FABP1, PRDX2, RPL3, UNC119, CYP27A1, NDUFAF2, MRPL41, EFHD1, F12, RPS18, GMPR2, NIT2, BRI3, VTN, OLFML3, CYB5A, CCT3, EPHX2, FARP1, SDF2L1, RPS19, PSPH, COXFA4, HMGN3, GSN, PNP, ID1, ABO, TMT1A, CDH6, TSC22D3, TECR, GPC3, SUCLG1, GPHRB, PSAT1, HMGA1, TMPRSS4, TMEM120A, COBLL1, SLC39A4, PPP1R16A, IDI1, CTSF, NIPSNAP1, PCYT2, GIPC2, MPC1, IVNS1ABP, GMDS, ASRGL1, MRPL12, ID2, PHB1, APOA1, NDUFB10, PCSK1N, SLC12A1, GCSH, TMEM205, MT-CO3, JPT1, NT5C3B, KLHDC8B, SERPINF1, SEPHS2, TBC1D4, KLK6, MST1, TLE2, HSBP1, ATP5MC1, AK4, GLYAT, FCRLB, STOML2, ECI1, LEFTY1, BEX1, HSPE1, RALYL, RASL12, TMEM174, MSRA, FXYD2, PBLD, S100A14, ASAH1, BST2, BST1, TMT1B, AGTRAP, SLC3A2, DDT, FAM131C, NDUFB5, UGCG, CCND1, BMP3, ART5, MRPL40, BKGD, AGXT2, DUSP23, GAMT, APOB, SRSF5, ATP5MC3, RGS14, FSTL1, UQCRH, PRELID1, APOE, CRYL1, SMIM1, ECI2, EFEMP1, LRRK2, NTPCR, LGMN, STOM, COX6A1, OSTC, VPS51, HADHB, ALDH6A1, DNPH1, BEX2, ANPEP, IRX6, SAT2, MGST1, ZEB2, TMBIM6, PGAM2, MUC1, PRDX6, SLC13A1, ADH5, OSBPL8, FDX1, SLC34A1, TUBG1, CLDN2, ASS1, SLC25A4, SLC27A2, ATP5F1B, PEBP1, S100A6, TLE4, GPD1, KLF5, IRX5, HADHA, FXYD1, COPE, RPL19, MCCD1, UQCRFS1, IRX1, HDHD3, IER2, HES4, FDFT1, MRPL18, MSMO1, TLE5, ABCA6, SIGIRR, FAHD1, RBM3, NDFIP2, TSPAN1, ATP5IF1, PLIN2, SLC37A4, EEF1B2, SCRN2, KLF6, NDUFV1, S100A11, RAB29, CDH16, ZFP36L1, RPL27, ALDH2, EBP, EIF3K, GLTPD2, SERPINE2, PECR, GGH, GALK1, SSTR2, CTSH, MTTP, MPND, EMID1, COL1A2, PLEKHA1, ID4, CHCHD10, AGPAT3, PKM, RPS16, NQO2, TMEM125, ARHGAP24, FAH, RPS2, AFP, IFT27, TUBB4B, DNAJC15, RIDA, ATP5F1D, HINT1, CTSV, COL2A1, GDI2, OCLN, BLNK, SELENBP1, MCRIP2, WNT7B, ECH1, LAMTOR5, TYMS, CCNB1IP1, TOMM40, MSRB1, PRODH2, GLYATL1, EIF3M, RAB32, RPL27A, SLC51B, YIF1A, CLEC18C, DCDC2, ACSM2B, NDUFS2, TMEM150A, ACADVL, RPS7, DCXR, ID3, MDH2, ALDH9A1, GPR143, ATP5PF, KRT19, CMBL, TPI1, AZGP1, HMGCS1, SMIM32, METRN, SLITRK5, NDUFB3, MZT2B, APOM, CPE, DDIT3, MACC1, HAO2, ITGA6, SERPINI1, CHPT1, CLDN4, FBLN5, UGT2A3, GPX3, DIO1, IGFBP4, SOX4, SLC16A1, PDLIM2, CLDN10, S100A1, PRDX1, C1QTNF12, PXMP2, GSS, UGT2B4, AKAP12, RGN, LDHB, NABP1, TXNDC17, IGFBP2, ZNHIT1, ACADM, DHRS11, CLEC18B, GLS, MRPL28, SLC25A3, MRPS15, ETFA, TCEA2, GPX4, ACAT2, TXNIP, TM7SF2, PAPSS2, PTGR1, LMO4, TEX30, BDH2, FH, NAPSA, PC, GCHFR, CXCL14, RAMP2, GCDH, MYO9A, HSPD1, LRMDA, DPYS, ALDH1A1, ENDOG, PHGDH, SUCNR1, GLOD4, ADGRG1, SIPA1L1, PPP1R1A, IQGAP2, BASP1, WFDC2, GATM, ITPRID2, HSDL2, CAPS, SERPINB6, SCGB2A1, PSMB7, HNF4G, HTRA1, AHCY, HGD, TMEM147, HSD17B14, CLDN11, C19orf33, COX4I1, CLEC18A, NDUFB8, KLHL13, LRP2, ACAA1, SLC6A13, ATP5F1C, AGMAT, ANXA6, CALM1, ST14, RAB25, PEPD, TMEM82, CD68, CTSB, MAL, CBX6, OTUD1, CLDN6, ACSM2A
Column: 42003_2024_7069_MOESM3_ESM.xlsx-Supplementary_Data_1-DEGs_detected_to_be_expressed_higher_in_day_23_in_pseudotime_8-11_before_excluding_development-dependent_genes

Genes (226): NABP1, TMBIM6, CLDN10, CA12, DCDC2, PDLIM2, ANPEP, PEBP1, RPS18, ATP5PF, MZT2B, ANXA6, SLC25A1, HMGN3, SIGIRR, NDUFB8, NIT2, IER2, PRDX6, TMEM150A, BDH2, BLNK, DHRS11, GLTPD2, LGMN, CLDN11, COXFA4, B2M, CYP27A1, SERPINI1, SLC25A4, LAMTOR5, AGXT2, DDIT3, TCEA2, NDUFAF2, MRPL41, ADH5, PHB1, ZEB2, FXYD2, OSTC, SSTR2, ACSM2A, ASRGL1, CHCHD10, GLS, GFER, AGPAT3, TMEM147, SLC25A5, VTN, SCGB2A1, CLDN2, ZNHIT1, TXNDC17, STOM, ECI1, MTTP, FABP1, ETFB, RGS14, BASP1, IRX5, CALM1, WNT7B, ACADVL, TSC22D3, RASL12, PSAT1, SEPHS2, NDUFB10, ENDOG, PCSK1N, SLC51B, AZGP1, PRDX1, TUFM, GPD1, DDT, BRI3, APOA1, NDUFS2, PSMB7, PKM, ALKBH7, GPX3, TM7SF2, SLC34A1, TPD52L1, OSBPL8, APOE, PECR, ATP5F1D, WFDC2, DNPH1, SLITRK5, GATM, GCHFR, APOB, KLHDC8B, DPYS, ACSM2B, UQCRFS1, FBLN5, SAT1, GALNT11, RGN, HDHD3, AGT, FTL, MSRA, PEPD, GDI2, SCRN2, CTSH, ASS1, FCRLB, CTSB, CHPT1, SUCNR1, TUBB4B, ABCA6, SUCLG1, AK4, HNF4G, COX6A1, PRDX2, TMEM82, FAHD1, RAB29, SMIM1, TECR, LRMDA, CPE, IQGAP2, ATP5IF1, NTPCR, COX4I1, TMEM205, KLF6, PSPH, CRYL1, EPHX2, TLE4, PXMP2, NDFIP2, IGFBP4, ATP6V1F, C1QTNF12, IRX1, NDUFB5, SLC39A4, MAL, SLC12A1, SLC13A1, PLIN2, EIF3K, GALK1, GPX4, ACADM, NQO2, GAMT, SMIM32, PPP1R16A, PTGR1, VPS51, ECI2, TUBG1, S100A1, GGH, MST1, PLEKHA1, TMEM256, MRPS15, LRP2, EFEMP1, F12, PC, ECH1, HAO2, ALDH9A1, CTSV, CDIP1, ALDH1A1, DUSP23, CYB5A, PRELID1, HADHA, RBM3, YIF1A, GIPC2, HADHB, SERPINB6, CD68, CTSF, BST1, HSD17B14, AGMAT, JPT1, CDH6, COPE, CMBL, AKR1A1, PBLD, AFP, UGCG, AGTRAP, PNP, ACAA1, HGD, AKR7A2, HINT1, COBLL1, GLOD4, MPC1, DCXR, ACAT1, ABCC3, IRX6, SLC3A2, HSPE1, NDUFB3, NDUFV1, BKGD, SRSF5
Column: 42003_2024_7069_MOESM3_ESM.xlsx-Supplementary_Data_1-DEGs_detected_to_be_expressed_higher_in_day_23_in_pseudotime_8-11_after_excluding_development-dependent_genes

Paper: PMC11603349
